Paper: PMC7982597
Gene lists read by software from the paper's tables and supplementary files (Rummagene). Names were converted to human gene symbols, whatever the organism studied; row order is not kept.

Column: Table_1.docx-0-Validated_target_gene
Caption: mRNAs, and to date, more than 200 miR-34a targets have been reported and/or validated (**Supplementary Table 1**)  Click here for additional data file
Genes (123): SEMA4B, RBP2, CACNB3, ATG5, L1CAM, CD274, MTA2, ADIPOR2, LGR4, KLF4, PDK1, LDHA, ULBP2, CD44, MYCN, MIEF1, CCNE1, MMP9, TREM2, YY1, DCX, MAPT, AXL, MAT2A, SOX7, ARHGAP1, NOTCH2, FGFR1, SNAI1, GATA2, TRAFD1, ADAM12, CDK6, CTNNB1, ATG9A, SMAD4, SERPINE1, POU5F1, FRAT1, CD24, RAD51, TCF7, CCR1, BIRC5, FNDC5, CCL22, LRP6, CSF1R, IL6R, NUMB, RICTOR, HK2, WNT3, SYT1, HSPA1A, FNDC3B, NLRC5, HMGA2, AR, NAMPT, LIN28A, LEF1, PRF1, MMP14, ERBB2, BAX, NSD2, HK1, ATG4B, BCL2, HDAC7, GAS1, SIRT1, HMGB1, CDK4, NOTCH1, MSI1, FOXP3, MMP2, ALDH2, HDAC1, FOXP1, GOLPH3, GTPBP1, ADAM10, SIRT6, RCAN1, E2F3, STIM1, TWIST1, MDM4, ANK3, BCL6, AXIN2, HNF1A, FOXJ2, WNT1, ACSL1, SRC, PPP1CC, PPP1R11, EGFR, STX1A, FOXP2, CRTC1, CCND1, DLL1, POFUT1, CCNE2, TPD52, MYB, MIEF2, PEBP4, PRKD1, TGIF2, FUT8, MYC, SATB1, RRAS, FLOT2, ITGAL, CD47, MET

Column: Table_3.docx-0-Regulated_gene
Caption: and regulating its availability (Figure 1C), thus counteracting the tumor suppressive function of miR-34a (**Supplementary Table 3**)  Click here for additional data file
Genes (18): SIRT1, VEGFA, JAG1, FOXP3, ULK1, GFRA1, HMMR, CD274, HMGB1, ULBP2, MYC, MET, ASS1, ILF2, CD44, FOXM1, ATG4B, LDHA
